Gene lists read by software from the paper's tables and supplementary files (Rummagene). Names were converted to human gene symbols, whatever the organism studied; row order is not kept.

Genes (16): ADM, ANGPT1, ANGPT2, ANGPTL4, FGF2, IGF1, NRG1, NRG3, PDGFA, PDGFD, PTN, SEMA3C, SPP1, SST, TGFB2, VEGFA
Column: mmc5.xlsx-Table_S4-Unnamed_2
Caption: ligand-receptor pairs (NRG3-ERBB4 and NRG1-ERBB4) revealed strong interactions across multiple cell-cell pairs (Figure 5D; **Table S4**)  Table S4. Ligand-receptor interactions were predicted by CellChat, related to Figure 5

Genes (14): ALK, CALCRL, CD44, ERBB4, FGFR3, FLT1, PDGFRA, PDGFRB, PTPRZ1, SDC2, SDC3, SDC4, SSTR2, TEK
Column: mmc5.xlsx-Table_S4-Unnamed_3

Genes (43): ANXA1, APOE, BCL6, CD44, CST3, DLG2, ENTREP1, ERBB4, FOS, FTH1, FTL, GADD45G, HES1, HSPA1A, HSPB1, HSPB8, ID2, ID3, JUNB, LDLR, LINGO1, LSAMP, MAP1B, MAPT, NTM, PCDH9, PDE4D, PDE4DIP, PLEKHA5, PLTP, PTN, RNF115, SAT1, SLC1A2, SPTAN1, STAT3, TCF25, TCF4, TNIK, TUBB2A, USP9Y, VCAN, WWOX
Column: mmc3.xlsx-Table_S2-Table_S2_Construction_of_disease_associated_astrocyte_DAA_specific_molecular_network_by_GPSnet
Caption: connected by 44 proteins, such as APOE, MAPT, CD44, FOS, and STAT3 (Figure 5B; **Table S2**)  Table S2. Construction of the disease-associated astrocyte (DAA)-specific molecular network by GPSnet, related to Figure 5

Genes (26): ANXA1, APOE, BCL6, CD44, CST3, DLG2, ENTREP1, ERBB4, FOS, FTH1, FTL, HES1, HSPA1A, HSPB1, ID2, ID3, JUNB, LSAMP, MAPT, NTM, PDE4D, PDE4DIP, PTN, SAT1, SPTAN1, TUBB2A
Column: mmc3.xlsx-Table_S2-Unnamed_1

Genes (32): ARFGAP1, ERBB4, FTL, GADD45G, HSPA1A, HSPB1, HSPB8, ID2, ID3, JUNB, LDLR, LINGO1, MAP1B, MAPT, NTM, PCDH9, PDE4DIP, PLEKHA5, PLTP, PTN, RNF115, SAT1, SLC1A2, SPTAN1, STAT3, TCF25, TCF4, TNIK, TUBB2A, USP9Y, VCAN, WWOX
Column: mmc3.xlsx-Table_S2-Unnamed_2

Paper: PMC9939381
